Paper: PMC8575460
Source: Rummagene, which extracts columns of genes from supplementary tables. Genes are given as human symbols even where the study used another organism, and not in the table's order.

Column: elife-67713.nxml--Neurological_level_of_injury
Caption: ± s.e.m. = 55 ± 3.6 years ; one female; six dominant left-handers; see **Table 1**  Demographic and clinical details.Tetraplegic patients are ordered according to their retained upper-limb sensory and motor function (assessed using the Graded Redefined Assessment of Strength, Sensibility and Prehension test [GRASSP]). Sex: F, female; M, male; Age, age in years; AIS grade, American Spinal Injury Association (ASIA) Impairment Scale grade defined based on the International Standards for Neurological Classification of Spinal Cord Injury (ISNCSCI); A, complete; B, sensory incomplete; C, motor incomplete; D, motor incomplete; E, normal; Neurological level of injury, defined based on the ISNCSCI; dominant hand, defined using the Edinburgh handedness inventory: L, left; R, right; GRASSP, Graded Redefined Assessment of Strength, Sensibility and Prehension (maximum score: 232 points); tested side, side with the lowest score on the GRASSP measurement; GRASSP motor/sensory score of the tested upper limb (maximum scores: 50/24; see Table 2 for further details)C4C5C6C2C7
Genes (5): C2, C4A, C5, C6, C7
